Gene lists read by software from the paper's tables and supplementary files (Rummagene). Names were converted to human gene symbols, whatever the organism studied; row order is not kept.

Genes (1027): AAGAB, AARS1, ABCC1, ABCF1, ABHD10, ABHD14B, ABRAXAS2, ACAA2, ACADVL, ACBD3, ACLY, ACO1, ACO2, ACTB, ACTG1, ACTN1, ACTN4, ACTR2, ADAR, ADCY7, ADH5, ADK, ADRM1, AGFG1, AGK, AGPS, AGR2, AHCY, AHNAK, AHNAK2, AHRR, AHSG, AIFM1, AIMP1, AK1, AK2, AK3, AKAP12, AKR1A1, AKR1B1, AKR1B10, AKR1C3, ALB, ALCAM, ALDH18A1, ALDH1A1, ALDH1B1, ALDH2, ALDH3A1, ALDH3A2, ALDH7A1, ALDH9A1, ALDOA, ALYREF, ANAPC10, ANKRD13D, ANP32E, ANXA1, ANXA10, ANXA11, ANXA3, ANXA4, ANXA5, ANXA6, AP1B1, AP1S1, AP2B1, AP3B1, APEX1, APOO, APRT, ARCN1, ARF4, ARF5, ARF6, ARFGAP1, ARFGEF3, ARHGAP1, ARHGDIA, ARPC2, ARPC3, ARPP19, ASPH, ATAD3A, ATIC, ATL3, ATP5F1A, ATP5F1B, ATP5F1C, ATP5PB, ATP5PD, ATP5PO, ATP6V0D1, ATXN2L, BAG3, BASP1, BBS9, BCAP31, BCAT2, BCLAF1, BLOC1S5, BLVRA, BRD4, BROX, BSG, BTF3, BUB3, BZW1, BZW2, C19orf33, C1QBP, CA12, CACNA1D, CACYBP, CALD1, CALR, CALU, CAMK2D, CAND1, CANX, CAP1, CAPG, CAPRIN1, CAPZA1, CARHSP1, CARS1, CAST, CAVIN1, CBR1, CBX1, CBX3, CBX5, CCAR2, CCDC18, CCNK, CCT2, CCT3, CCT4, CCT5, CCT6A, CCT7, CCT8, CD2AP, CD44, CD59, CD9, CDC37, CDC42, CDC42BPA, CDC73, CEP120, CFAP44, CFL1, CGGBP1, CHD4, CHLSN, CHMP2B, CHMP4B, CHORDC1, CIAPIN1, CIRBP, CKAP2, CKAP4, CKAP5, CLCC1, CLIC1, CLIC4, CLINT1, CLIP1, CLTB, CLTC, CNDP2, CNN3, CNOT1, CNOT11, CNP, COMMD10, COPB1, COPG1, COPS3, COPS7A, COPZ1, CORO6, COX4I1, CPLX2, CPSF7, CRIP2, CRYAB, CRYZ, CS, CSE1L, CSNK1A1, CSRP1, CTNNAL1, CTNND1, CTSA, CTSB, CTSD, CUL4B, CUTA, CYB5B, CYP24A1, CYRIB, DARS1, DCTN2, DCTN3, DCTN5, DDB1, DDOST, DDX1, DDX17, DDX20, DDX24, DDX42, DDX5, DECR1, DEK, DENR, DGCR6, DHDDS, DHX29, DHX30, DHX36, DHX9, DIDO1, DLD, DLG1, DLST, DNAJA1, DNAJA2, DNAJC10, DNAJC13, DNM1L, DOCK1, DOCK11, DPM1, DRAP1, DSP, DSTN, DUSP3, DUT, DYNC1H1, DYNC1I2, DYNC1LI2, EBNA1BP2, ECHDC1, ECHS1, EEA1, EEF1B2, EEF1D, EEF1E1, EEF1G, EEF2, EFHD2, EHBP1, EHD1, EIF2B1, EIF2B3, EIF2S2, EIF3A, EIF3B, EIF3D, EIF3E, EIF3G, EIF3I, EIF3M, EIF4B, EIF4E, EIF4G1, EIF4G2, EIF5, EIF5B, ELOB, EMD, ENAH, ENO1, ENSA, EPB41L1, EPB41L2, EPHA2, EPHX1, EPRS1, EPS8, EPS8L2, ERI3, ERLIN1, ERLIN2, ERO1A, ERP29, ESD, ETF1, ETFA, ETFB, EZR, FAHD1, FAM107B, FAM120A, FAM162A, FAM3C, FAM50A, FARSB, FASN, FEN1, FH, FHL1, FICD, FKBP3, FKBP4, FKBP5, FLII, FLNA, FLNB, FLOT1, FNDC3A, FNTA, FRAS1, FSCN1, FTL, FUBP1, G6PD, GANAB, GAPDH, GART, GATD3, GCLC, GCLM, GCN1, GDI1, GDI2, GEMIN2, GFM1, GFPT1, GGH, GLB1, GLG1, GLOD4, GLRX3, GLS, GLYAT, GMFB, GMPS, GNAI1, GNPDA1, GOLGA2, GOLGA4, GOLGA5, GOLGB1, GOPC, GORASP2, GOSR2, GOT1, GOT2, GPI, GPR107, GPX1, GRHPR, GRPEL1, GSN, GSR, GSTK1, GSTO1, GSTP1, GTF2I, H1-0, H1-4, HADHA, HADHB, HAGH, HCFC1, HDGF, HDGFL2, HDLBP, HEBP2, HEXB, HGS, HIBADH, HM13, HMGB1, HMGB2, HMGB3, HMGN1, HMGN3, HMOX1, HNRNPA1, HNRNPAB, HNRNPD, HNRNPDL, HNRNPF, HNRNPH1, HNRNPK, HNRNPL, HNRNPM, HNRNPU, HNRNPUL1, HPGD, HPRT1, HSD17B10, HSD17B4, HSD17B8, HSDL2, HSP90AA1, HSP90B1, HSPA1L, HSPA2, HSPA4, HSPA5, HSPA8, HSPA9, HSPB1, HSPD1, HSPE1, HSPH1, HTATIP2, HUWE1, HYOU1, IARS1, IDH1, IDH2, IDH3G, IDI1, IFI16, IGF2BP1, IK, IL18, ILF2, ILF3, ILK, IMMT, IMPDH2, IPO5, IPO7, IQGAP1, IRAG1, ITGA2, ITGAV, ITGB1, ITPA, JPT1, KARS1, KATNAL2, KATNB1, KHDRBS1, KHSRP, KIF3C, KIF5B, KPNB1, KRT1, KRT18, KRT2, KRT7, KRT8, KRT9, KTN1, KYNU, LACTB2, LAMB1, LAMC1, LARP1, LARP4B, LARP6, LARS1, LDAH, LDHA, LDHB, LEMD2, LETM1, LIMCH1, LMNA, LONP1, LRPPRC, LRRC47, LRRC59, LRRC8D, LRRFIP1, LSM1, LTA4H, LUC7L, LUC7L2, LUZP2, LYPLA1, MAGED1, MANF, MAP1B, MAP2K3, MAP4, MAPK1IP1L, MARCKS, MARCKSL1, MAVS, MBNL1, MBOAT7, MCM4, MCM7, MCTS1, MDH1, MDH2, ME1, MESD, MGST1, MKI67, MLEC, MLH3, MLPH, MMUT, MOB1B, MRGBP, MRPL11, MRPL28, MRPL30, MRPL43, MRPL46, MRPL47, MRPL48, MRPL49, MRPL58, MRPS23, MRPS25, MRPS27, MRPS7, MSH2, MSN, MT1H, MTCH2, MTDH, MTHFD1, MTHFS, MTUS1, MVP, MYBBP1A, MYBPC3, MYH10, MYH11, MYH2, MYH9, MYL6, MYO1B, MYO1C, MYOF, NAA50, NACA, NAMPT, NANS, NAP1L1, NAP1L4, NAPA, NASP, NAXE, NCKAP1, NCOR1, NDRG2, NDUFA12, NDUFAF2, NDUFB10, NDUFB11, NDUFB9, NDUFS1, NDUFS2, NDUFS8, NDUFV1, NIBAN1, NIPSNAP3A, NIT2, NLN, NNMT, NOP2, NPC2, NPM1, NQO1, NR3C1, NRCAM, NRDC, NSF, NSFL1C, NSUN2, NUCLEOLIN, NUDC, NUDCD2, NUDT5, NUFIP2, NUP155, NUP214, NUP93, OAT, OLA1, OR56B1, OTUB1, P4HB, PA2G4, PABPC1, PAICS, PARK7, PARP1, PARP4, PARVA, PBDC1, PCDHB8, PCNP, PCNX1, PCYOX1, PDAP1, PDCD6IP, PDGFRB, PDHB, PDHX, PDIA3, PDIA4, PDIA6, PDLIM4, PDLIM5, PDLIM7, PDXDC1, PEBP1, PEPD, PES1, PEX19, PFAS, PFDN2, PFDN5, PFKP, PGD, PGK1, PGK2, PGM1, PGM2L1, PHAF1, PHB1, PHB2, PHGDH, PIK3C2A, PIR, PITPNA, PITRM1, PKM, PKN2, PLA2G4A, PLAA, PLEC, PLIN3, PLS3, PMM2, POLD1, POLDIP2, POP1, POPDC1, POR, PPA1, PPA2, PPIA, PPIB, PPM1G, PPME1, PPP1R12A, PPP2CB, PPP2R1A, PRDX1, PRDX3, PRDX5, PRDX6, PREP, PRKCSH, PRKDC, PRPF6, PRR15, PRXL2A, PSAT1, PSMA1, PSMA3, PSMA4, PSMA6, PSMB5, PSMB7, PSMC1, PSMC2, PSMC3, PSMC4, PSMC5, PSMC6, PSMD1, PSMD10, PSMD11, PSMD12, PSMD14, PSMD2, PSMD3, PSMD6, PSMD9, PSME1, PSME2, PSMG1, PTBP1, PTGES2, PTGES3, PTGR1, PTK2, PTMA, PTMS, PTPRG, PTRH2, PUDP, PUF60, PYCR1, PYGB, PYM1, QDPR, RAB10, RAB18, RAB1A, RAB2A, RAB3GAP1, RAB41, RAB5C, RAB7A, RACK1, RAD23A, RAD50, RALGAPA2, RAN, RANBP1, RANBP2, RARS1, RBBP4, RBBP7, RBM25, RBM47, RBM8A, RCC2, RDH11, RDX, RECQL, REEP5, RFC4, RHOG, RNF149, RNF168, RNF213, RNH1, ROCK2, RPL10, RPL10A, RPL11, RPL12, RPL13, RPL14, RPL15, RPL17, RPL18, RPL21, RPL22, RPL23A, RPL24, RPL26, RPL27, RPL28, RPL29, RPL3, RPL31, RPL32, RPL4, RPL5, RPL6, RPL7, RPL7A, RPL9, RPLP1, RPLP2, RPN1, RPN2, RPS11, RPS13, RPS15, RPS16, RPS18, RPS2, RPS24, RPS25, RPS3, RPS3A, RPS5, RPS6, RPS6KA3, RPS7, RPS8, RPS9, RPSA, RRAS, RRBP1, RRM1, RRP1B, RTF1, RTF2, RUVBL1, RUVBL2, S100A10, SAE1, SARNP, SART3, SCAMP1, SCLY, SCPEP1, SDCBP, SDF2, SDF4, SDHB, SDSL, SEC13, SEC14L4, SEC24C, SEC31A, SEC63, SEL1L, SERBP1, SERPINA7, SERPINB1, SERPINB6, SERPINE1, SERPINH1, SET, SETD1B, SF1, SF3A1, SF3B1, SFXN1, SGPL1, SHMT1, SIL1, SKIC3, SLAIN2, SLC1A5, SLC25A1, SLC25A13, SLC25A5, SLC25A6, SLC27A2, SLC3A2, SLC5A3, SLK, SMAD3, SMARCB1, SMARCD2, SMC1A, SNCG, SND1, SNRPA, SNRPA1, SNRPB2, SNRPC, SNX12, SNX2, SNX3, SNX6, SOD1, SOD2, SORD, SOX5, SP1, SPAG9, SPCS3, SPR, SPTAN1, SPTBN1, SQOR, SRGAP2, SRP19, SRP54, SRP68, SRPRB, SRRM1, SRRT, SRSF1, SRSF2, SRSF7, SSB, SSRP1, STAM, STAT1, STIP1, STK10, STK24, STK38, STMN1, STMN2, STOML2, STRAP, STXBP3, SUB1, SUCLG1, SUCLG2, SUMF2, SUMO1, SYAP1, SYNE1, SYNE2, SYNGR2, TAGLN2, TALDO1, TARDBP, TARS1, TCEA1, TCEAL4, TCERG1, TCOF1, TCP1, TES, TFAM, TFG, TFRC, TGM2, TGOLN2, THOC2, THOP1, THRAP3, THUMPD1, TIGAR, TIMM17B, TIMM44, TIMM50, TIMP2, TKFC, TKT, TLK1, TLK2, TLN1, TMED10, TMED2, TMEM126A, TMEM214, TMEM263, TMF1, TMOD3, TMPO, TOMM22, TOMM40, TOMM70, TOR1AIP1, TOR1AIP2, TPD52L1, TPD52L2, TPI1, TPM1, TPM2, TPM4, TPP2, TRIM28, TRIM4, TRIM44, TRIP13, TRMT6, TRNT1, TRPM7, TSEN34, TSGA13, TSLIG3B, TSSK1B, TST, TTC3, TTI2, TUBA4A, TUBB, TUBB3, TUBB4A, TUFM, TWF1, TXNDC5, TXNRD1, U2SURP, UBA1, UBA2, UBAP2L, UBE2L3, UBE2M, UBFD1, UBR4, UBXN7, UCHL1, UGDH, UGP2, UQCRC1, UQCRC2, USO1, USP10, USP5, USP7, VAMP7, VAPA, VAPB, VARS1, VAT1, VCL, VCP, VDAC1, VDAC2, VDAC3, VIM, VPS29, VPS35, VPS37A, VTI1B, VWA3B, WARS1, WDR1, WDR20, WDR44, WIPF2, WNK1, XIAP, XPO1, XRCC5, XRCC6, YARS1, YBX1, YBX3, YLPM1, YTHDF3, YWHAB, YWHAE, YWHAG, YWHAH, YWHAQ, YWHAZ, ZC3H11A, ZC3H4, ZFHX3, ZFP91, ZFYVE21, ZMYND8, ZNF503, ZYX
Column: Supplementary_Data2.xlsx-Table_S1_complete_data-Unnamed_22
Caption: expressed and statistically significant proteins (P<0.05) for CxMET ratios and 254 for CISxCISMET ratios (**Tables SI and SII**)

Genes (939): AARS1, ABCA1, ABCC1, ABCC2, ABCC3, ABCF1, ACAA2, ACADSB, ACADVL, ACBD3, ACLY, ACO1, ACO2, ACTB, ACTG1, ACTN1, ACTN4, ACTR1B, ACTR2, ADAR, ADGB, ADH5, ADI1, ADK, AGFG1, AGPS, AGR2, AHCY, AHNAK, AHNAK2, AIFM1, AIP, AK1, AK2, AK3, AKAP12, AKR1A1, AKR1B1, ALB, ALDH18A1, ALDH1A1, ALDH1B1, ALDH1L1, ALDH2, ALDH3A1, ALDH3A2, ALDH7A1, ALDH8A1, ALDOA, ALG2, ANKRD18A, ANP32B, ANP32E, ANXA1, ANXA11, ANXA3, ANXA4, ANXA5, ANXA6, AP1B1, AP1M1, AP1S1, AP2A1, AP2B1, AP3B1, APEX1, APOA1, APOA2, APOC2, APOL2, ARCN1, ARF4, ARF6, ARHGDIA, ARL1, ARL2BP, ARL3, ARNT2, ARPC3, ASPH, ATIC, ATL3, ATP1A1, ATP1B3, ATP5F1B, ATP5PB, ATP5PD, ATP6V0A1, ATP6V0D1, ATXN2L, B3GNT2, BAG3, BASP1, BCAP31, BDH2, BICC1, BLVRA, BROX, BSG, BTF3, BUB3, C19orf33, C1QBP, C2orf76, CA12, CAB39, CALD1, CALR, CAND1, CANX, CAP1, CAPG, CAPN1, CAPN7, CAPZA1, CAPZA2, CAPZB, CASP12, CAST, CAT, CBR1, CBX3, CBX5, CCAR1, CCAR2, CCDC112, CCNK, CCT2, CCT3, CCT4, CCT5, CCT6A, CCT6B, CCT7, CCT8, CD109, CD276, CD44, CD59, CD81, CDC37, CDC42, CDC42BPA, CDKL5, CDKN2AIP, CDS2, CELF1, CEP290, CETN2, CFAP44, CFL1, CHD4, CHLSN, CHMP4B, CHORDC1, CKAP4, CLCC1, CLEC3B, CLIC1, CLIC4, CLINT1, CLIP1, CLTC, CNDP2, CNN3, CNOT11, COL4A5, COPA, COPB1, COPB2, COPE, COPG2, COPS3, COPZ1, COTL1, CPLX2, CRB1, CRIP2, CRYAB, CRYZ, CS, CSDE1, CSE1L, CSNK1A1, CSRP1, CTNNA3, CTNND1, CTPS1, CTSA, CTSB, CTSD, CTSH, CTTN, CTTNBP2NL, CUL2, CUL4B, CYB5A, CYP24A1, CYRIB, DARS1, DARS2, DCXR, DDB1, DDX1, DDX17, DDX24, DDX27, DDX46, DDX5, DECR1, DEK, DENR, DEUP1, DHX36, DHX9, DKC1, DLD, DLG1, DLST, DMD, DMKN, DNAJA1, DNAJA2, DNAJB11, DNAJC13, DNM1L, DNM2, DRAP1, DSTN, DTNB, DTYMK, DUSP3, DYNC1H1, DYNC1I2, DYNC1LI2, EBNA1BP2, ECH1, ECHDC1, ECHS1, EEA1, EEF1E1, EEF1G, EEF2, EGFR, EHBP1, EHD1, EHD2, EHMT2, EIF2A, EIF2B1, EIF3B, EIF3E, EIF3G, EIF3I, EIF4A1, EIF4A3, EIF4G1, EIF4G2, EIF5, EIF5B, ELOB, ELOVL1, EML4, ENAH, ENO1, EPAS1, EPB41L1, EPHA2, EPHX1, EPRS1, ERI3, ERLIN1, ERO1B, ERP29, ESD, ETFA, ETFB, EWSR1, EYA4, EZR, FAH, FAHD1, FAM107B, FAM120A, FAM168B, FAM3C, FAM47E, FAN1, FASN, FDXR, FECH, FEN1, FGF10, FKBP10, FKBP3, FKBP4, FKBP5, FLII, FLNA, FLNB, FLNC, FLOT1, FN1, FNTA, FTH1, FTL, FUBP1, G3BP1, G6PD, GAB2, GALNT1, GANAB, GAPDH, GATD3, GCC2, GCLM, GCN1, GDI1, GDI2, GEMIN5, GFPT1, GGCT, GGH, GLO1, GLOD4, GLRX3, GLS, GLTP, GMFB, GNB3, GOLGB1, GOPC, GORASP2, GOSR1, GOSR2, GOT2, GPI, GPX1, GRB2, GRPEL1, GSDME, GSN, GSR, GSTK1, GSTO1, GSTP1, GTF2I, GTF3C3, GTPBP4, H1-0, H1-10, H1-2, HADH, HADHA, HADHB, HAGH, HDGF, HDLBP, HGS, HIBADH, HIBCH, HM13, HMGB2, HMGB3, HMGCL, HMGN1, HMOX1, HMOX2, HNRNPA1, HNRNPD, HNRNPF, HNRNPH1, HNRNPK, HNRNPL, HNRNPU, HNRNPUL1, HPGD, HPRT1, HSCB, HSD17B10, HSD17B12, HSD17B4, HSDL2, HSP90AA1, HSP90B1, HSPA1L, HSPA2, HSPA4, HSPA5, HSPA8, HSPA9, HSPB1, HSPD1, HSPH1, HTATIP2, HYOU1, IARS1, IARS2, IDE, IDH1, IDH2, IDH3G, IFI16, IFIH1, IGF2BP1, IL18, IL18R1, ILF3, IMPA1, IMPDH2, IPO11, IPO5, IPO7, IQGAP1, IQGAP3, IST1, ITGA2, ITGB1, ITGB5, ITPA, KATNAL2, KATNB1, KCTD11, KHSRP, KIAA1217, KIF3C, KLC1, KLF3, KLHL38, KPNB1, KRT1, KRT10, KRT18, KRT7, KRT79, KRT8, KRT9, KTN1, KYNU, LACTB2, LAMC1, LARS1, LASP1, LCN2, LDAH, LDHA, LDHB, LETM1, LMNA, LONP1, LPP, LRP1, LRPPRC, LRRC59, LRRFIP1, LRRFIP2, LTA4H, LUC7L, LUC7L2, LYPLA1, MACF1, MAGED1, MANF, MAP1B, MAP4, MAPK1IP1L, MAPRE1, MARCKS, MARCKSL1, MBNL1, MBOAT7, MCM7, MCTS1, MDH1, MDH2, ME1, METTL2B, MID1, MLEC, MLH3, MRPL11, MRPL48, MRPS16, MRPS35, MSI2, MSN, MT1H, MTDH, MTHFD1, MVP, MYBBP1A, MYH10, MYH11, MYH14, MYH9, MYL11, MYO1C, MYO1D, MYO6, MYOF, NAA50, NACA, NAMPT, NANS, NAP1L1, NAP1L4, NAPA, NARS1, NASP, NBPF3, NCKAP1, NDUFAF2, NDUFB9, NDUFS8, NENF, NHLRC2, NIPSNAP3A, NIT2, NKX2-3, NLN, NLRP11, NMNAT1, NMT1, NNMT, NOSIP, NPC2, NPEPPS, NPM1, NQO1, NR3C1, NR5A2, NRCAM, NRDC, NRP2, NSFL1C, NTRK3, NUCLEOLIN, NUDC, NUDCD2, NUDT15, NUDT21, NUDT5, NUP214, NUP93, OAT, OLA1, OTUB1, P4HB, PA2G4, PABPC1, PAICS, PAPPA, PARK7, PARP1, PCDHGB1, PCNA, PCYOX1, PDAP1, PDCD6IP, PDIA3, PDIA4, PDIA5, PDIA6, PDS5A, PEBP1, PEX19, PFAS, PFDN2, PFDN5, PFKL, PFKP, PFN1, PGD, PGK1, PGM1, PGM2L1, PGP, PHAF1, PHB2, PHGDH, PICALM, PIP, PITRM1, PKM, PLAA, PLB1, PLEC, PLIN3, PLOD1, PLOD2, PLPBP, PLS1, PMM2, PNPO, PON2, POR, PPA1, PPA2, PPIA, PPIB, PPM1G, PPME1, PPP2R1A, PPP2R5D, PPP6R3, PPWD1, PRDX1, PRDX3, PRDX5, PRDX6, PRICKLE1, PRKACA, PRKCSH, PRKDC, PRMT1, PROSER2, PRPF6, PRSS3, PSAP, PSMA1, PSMA2, PSMA3, PSMA4, PSMA6, PSMB1, PSMB3, PSMB5, PSMB7, PSMC1, PSMC5, PSMC6, PSMD1, PSMD10, PSMD11, PSMD12, PSMD13, PSMD14, PSMD2, PSMD3, PSMD6, PSME1, PSME2, PSME3, PTBP1, PTCH1, PTER, PTGES3, PTGR1, PTGR2, PTMA, PTMS, PTPN12, PTPRJ, PTRH2, PUDP, PUF60, PYCR1, PYGB, PYGL, PYM1, QDPR, RAB10, RAB14, RAB17, RAB1A, RAB35, RAB3GAP2, RAB41, RAB6A, RAB7A, RAB8A, RACK1, RAD50, RALB, RAN, RANBP1, RANBP2, RARS1, RASSF7, RBBP6, RBM25, RBM47, RBX1, RCC2, RDH11, RDX, REEP5, RFC4, RHOG, RNF10, RNF213, RNPEP, RPA2, RPL10, RPL10A, RPL11, RPL12, RPL14, RPL15, RPL17, RPL18, RPL18A, RPL23A, RPL24, RPL28, RPL29, RPL3, RPL32, RPL5, RPL6, RPL7, RPL7A, RPL9, RPLP1, RPN2, RPP40, RPS11, RPS13, RPS15, RPS18, RPS2, RPS23, RPS24, RPS25, RPS3, RPS3A, RPS5, RPS6, RPS7, RPS8, RPS9, RRBP1, RSU1, RTCB, RTL9, RTN1, RTN4, RTRAF, RUFY3, RUVBL1, RUVBL2, SAE1, SAMHD1, SCAMP1, SCGB1D2, SCHIP1, SCLY, SCRN1, SDF4, SDSL, SEC24C, SERBP1, SERPINB6, SERPINE1, SERPINH1, SET, SF1, SF3A1, SF3A3, SF3B1, SF3B3, SH3BGR, SKIC3, SKP1, SLC12A2, SLC16A1, SLC1A5, SLC27A2, SLC3A2, SLC4A7, SLC6A15, SLC7A5, SLIRP, SMAD3, SMARCD2, SMG8, SNCG, SND1, SNRPC, SNRPD2, SNX2, SNX3, SNX5, SNX6, SOAT1, SOD1, SOD2, SORD, SOX1, SPAG9, SPCS3, SPG7, SPR, SPRYD4, SPTAN1, SPTBN1, SQOR, SRM, SRP19, SRP68, SRP72, SRPRA, SRRT, SRSF2, SSB, SSR1, STAT1, STIP1, STMN1, STMN2, STOML2, STRAP, SUB1, SUCLG2, SUMO1, SYNE1, SYNGR2, TAF2, TAGLN, TAGLN2, TALDO1, TARS1, TAS2R60, TBC1D15, TBC1D2, TCEA1, TCEAL4, TCERG1, TCP1, TF, TFG, TFRC, TGM2, TGOLN2, THOP1, TIGAR, TIMM50, TKFC, TKT, TLN1, TLN2, TMCO1, TMED10, TMED2, TMED7, TMEM109, TMX1, TMX3, TNPO1, TOMM70, TOP1, TOR1AIP1, TP53I3, TPD52L1, TPD52L2, TPI1, TPM1, TPM2, TPMT, TPP2, TPR, TRANK1, TRAP1, TRAPPC3, TRIM28, TRIM44, TRIP11, TRMT1L, TRMT6, TRNT1, TSLIG3B, TTI2, TTN, TUBB, TUBB4A, TUFM, TXN, TXNDC12, TXNDC5, TXNRD1, U2AF2, UBA1, UBA2, UBA6, UBAP2L, UBE2I, UBE2L3, UBE2M, UBR4, UBTD1, UCHL1, UGDH, UGGT1, UGP2, UQCRC2, USO1, USP14, USP5, USP7, UTP11, UTRN, VAMP7, VAPA, VAPB, VARS1, VASP, VAT1, VCL, VCP, VDAC1, VDAC2, VPS35, VPS37A, VPS37B, VTI1B, WARS1, WBP11, WDR1, WDR4, WNK1, XIAP, XIRP2, XPO1, XRCC5, XRCC6, YARS1, YBX1, YBX3, YES1, YKT6, YLPM1, YTHDF3, YWHAB, YWHAE, YWHAG, YWHAQ, YWHAZ, ZMYM3, ZYX
Column: Supplementary_Data3.xlsx-Table_S2_complete_data-Unnamed_21
Caption: expressed and statistically significant proteins (P<0.05) for CxMET ratios and 254 for CISxCISMET ratios (**Tables SI and SII**)

Paper: PMC8041480
